Paper: PMC6935135
Gene lists read by software from the paper's tables and supplementary files (Rummagene). Names were converted to human gene symbols, whatever the organism studied; row order is not kept.

Column: 12920_2019_632_MOESM2_ESM.xlsx-PBMC_deg-Gene_Symbol
Caption: PBMCs as well as lung and skin tissues were identified using the Limma package [**2**]  Additional file 2: Table S2. DEGs in SSc PBMC
Genes (51): GAPT, PHLDA1, EIF1, AQP9, SGK1, KLF6, GIMAP4, GIMAP8, IER3, PMAIP1, SAMD9L, SAMD9, TMEM60, CX3CR1, PDK4, CXCR4, GADD45B, CISH, TIPE2, IFITM3, RGS18, ID1, IFIT2, SLC2A3, IFIT1, CD69, GIMAP1, MNDA, JUND, PIK3IP1, MYLIP, DYNLL2, SIK1, TNFSF10, GCA, JOSD1, JUNB, GPR183, NFE2, GABARAPL1, DNAJB1, NLRC4, AVPI1, NFKBIA, KLRB1, TIPARP, GRPEL1, IFI27, RGCC, GZMK, JUN

Column: 12920_2019_632_MOESM3_ESM.xlsx-Skin_deg-Gene_Symbol
Caption: are provided as Additional file 1:Tables S1, Additional file 2:Tables S2, and Additional file **3**  Additional file 3: Table S3. DEGs in SSc skin
Genes (117): TNFRSF6B, SCARA5, CDH11, VCAN, LOXL2, EFEMP1, CD163, SRPX, FCGR2A, SERPINE2, IL6, CHN1, NNMT, FBN1, C4B, OSR2, SPARC, MEST, IGFBP6, CXCL1, SULF1, DIO2, CD1A, CTHRC1, NID2, SGCA, IFI27, TNC, SLC14A1, PXDN, CPXM2, STEAP1, CALHM6, IGFLR1, LAMB1, HP, RGS16, FAM3B, CFI, PRSS23, C3, GMFG, PTX3, SP5, FAP, IGLL1, HSD11B2, ISG15, C1QTNF6, ADAMTS9, RAI2, HGD, LDHD, ATOH8, ARHGAP4, CFD, VWCE, KCNK5, GDF15, COL4A1, F2RL2, BMX, PRR15L, UBD, TIMP1, JCHAIN, CXCR4, SRGN, IGFBP5, IGFBP7, IFI44, SEMA3B, LY96, SULF2, TNNI2, GASK1B, SAPCD1, CEMIP, IFI44L, ALOX15B, CCL2, COL12A1, SPON1, SNX10, SLITRK4, MS4A4A, BAG2, SLC20A1, FCGBP, IL4I1, LOXL1, RAB31, COMP, A2M, CH25H, DIPK2B, ITGB2, HMCN1, PLSCR1, IGSF21, COL6A3, DDC, GEM, C1QTNF5, IGFBP2, CYBB, SLAMF7, HEG1, MUCL1, PCOLCE2, BASP1, SOCS3, COL5A2, COL5A1, INHBA, CCN1, CLDN10

Column: 12920_2019_632_MOESM1_ESM.xlsx-Lung_deg-Gene_Symbol
Caption: and the logarithm of fold change (logFC) > ± 0.5. A total of 52, 6**1**  Additional file 1: Table S1. DEGs in SSc lung
Genes (615): FERMT2, PNMA8A, EDN1, FUT1, LAX1, HACD3, PTH1R, TJP1, MZB1, FAM174B, MYRIP, WFDC1, ZNF467, MAP3K8, DSG2, SPTBN1, PDGFB, MMP28, NR4A3, WFS1, MAP1LC3C, N4BP1, ARG1, ASXL1, CCL20, BMPR2, TRIM25, SEC14L1, SPINK1, KL, RPS6KA2, PTPN21, ALDH18A1, PLVAP, P3H2, EHD1, PARP12, DIO2, RHOB, MIER2, SLC6A14, PGLYRP1, ADIPOR2, WNT7A, HBEGF, TACC2, SELE, EFNB2, WFDC2, MAL, PRKAR1A, GDF10, BLNK, CD38, ASB9, DLC1, ANKRD1, LSS, NLGN4X, STX12, EDNRB, MEOX1, SPOCK2, TM4SF4, GADD45G, BHLHE40, LIMCH1, CAV2, ISG20, DEFA4, MPP3, LAMC3, HSD17B2, TPST2, MFAP2, COL15A1, NAMPT, RHBDF1, SASH1, CD69, SLC25A37, GABBR2, IER5, IL4R, TBX3, ASRGL1, ZNF750, SERPINB8, UPB1, ASPM, MCTP1, NELL2, CHCHD7, COL10A1, STC2, SEL1L3, GINS1, HPCAL1, IL1R2, JUNB, THBD, COX7A1, DAPK2, RIPOR1, PADI4, IFNGR1, KCNMB4, AQP5, SNCAIP, ELF3, COL17A1, PRKCZ, KRT6A, SLCO2A1, UPP1, SERPINF1, TEK, HEY1, S100A4, CTNNAL1, RND1, MSX1, PLPPR4, AGR2, FGA, INPP1, TGFBR3, AMPD1, S100A12, SLC2A3, GPR4, TXNRD1, MXRA5, ARHGEF10, COL1A2, TUFT1, EGFL7, EGR1, DOCK9, S100A8, S1PR4, JCHAIN, GNLY, PLK3, TNIP1, PTPRM, CRYAB, F3, CXCL13, RGS16, AKAP13, GPR87, IL7R, ESM1, MMP25, PDIA3, APLNR, ABCC3, VAMP5, CTSE, OLFML2A, KRT15, DPYS, PCIF1, MAP2, BATF3, MSMO1, RYBP, CXCL2, FAXDC2, STC1, ADRB1, FGFR4, GP9, DPP4, SERPINA3, RAB17, NFE2, FOS, GATA2, ZBED2, CAMK2N1, DNASE1L3, ITPKC, COL1A1, TAL1, EML1, RGCC, LRP2, BAALC, KCNN2, ITGA10, TMEM74B, LILRB2, C1orf115, STXBP6, GLT8D2, NKG7, RARRES1, SLC19A2, INPP5A, CDH2, VEGFC, CDC42EP4, CCK, THBS4, BMP2, ADRB2, FURIN, CA4, CDC20, EFNB1, CD27, CCL18, GMNN, CSF3R, DACH1, ZBTB16, MKNK2, IRAK3, PRKCE, LAMP3, SEMA3G, COL3A1, ITM2C, TMEM204, FKBP5, CD79A, MAFF, RIPOR2, CDKN3, FZD4, SGCG, AGER, FBLN2, FHL2, SPRING1, PIEZO1, FAT1, ROBO4, SLC27A3, S100A9, MTMR12, SULF1, CSPG4, SCG5, ABCB1, MATN3, NSG1, ADAMTS8, MT1M, LMCD1, SLC14A1, SH3GL3, IL33R, NXF3, CITED2, ARAP3, SPRY4, BEX1, MYO1F, PLA1A, PPP1R15A, IDO1, PAPSS2, GALNT12, WNT5A, LDHB, TMEM100, COLGALT2, PODXL, BCHE, GPER1, PKNOX2, ARC, KRT5, MAOA, MME, NREP, KIF20A, TIMP3, CSF2, CCNB1, EBP, RNASE2, CFB, MID1IP1, IRX5, FOSB, ITGA5, COL5A2, CCNB2, ADRA1B, MVD, SPP1, COMP, KLF4, NDRG4, CEMIP2, TM7SF3, CLEC1B, CAMTA1, SLC1A1, HOMER1, ICAM2, FMO1, CLDN5, SLC35F2, TRIB1, LRRC32, ZDHHC14, CXCR2, SLN, GGTLC1, PLLP, SEMA3F, TMEM51, CYTH4, CYP2J2, CRTAC1, CHI3L2, FBLN5, PDGFD, MMP1, PLTP, TYMS, HMGCS2, RGS9, NOTCH4, CLEC1A, EPAS1, ZNF331, C5, SCARB1, FKBP14, CD83, AGPAT2, GADD45B, PRR16, LTK, CDC25B, CFI, LAMP5, SPINK5, S100A3, S100A2, MT1X, MEOX2, GDI2, GOLM1, ICAM1, SPHK1, C7, DPEP2, CISH, FERMT1, PLPP2, RAPGEF4, CXCL12, CEBPD, SLC44A4, LILRA5, MGLL, MT2A, OGN, MDK, CYP1A1, KRT13, JUN, CCNL1, EYA2, PPM1F, IER2, DOCK6, DCAF1, ALDH1A3, PTX3, MCL1, GGH, PECAM1, LILRA3, GDPD5, GFOD1, SCRG1, JUND, APOBEC3B, LRRC17, MPO, PIM1, HYAL2, PELO, PDZD2, IRS2, IGFBP7, DUSP1, PAK4, PFKFB3, GDF15, PRELP, HYAL1, RRAS, AADAC, PTGIR, FKBP11, SUGCT, RASIP1, GCH1, SMAD6, GPX3, PRSS12, SOX17, TRIM2, PRF1, CARHSP1, FXYD6, VNN2, SERPINB1, FASN, GRK5, DENND3, RIPK1, ST6GALNAC5, MMP7, CDH13, KLRF1, IGF1, CAVIN2, OLFM1, BRINP1, SERPINE1, CASKIN2, IL13RA2, POSTN, THBS2, NMU, SLIT2, VPS37B, VGLL3, FGR, HIF3A, STEAP1, CCND3, FSTL3, SF3A2, WARS1, TSHZ2, ARID5A, PI3, LXN, FYN, PIGA, GZMH, CCL13, CXCL14, SSPN, VCAN, C6, PNMT, TDO2, TNNT2, ENC1, SERPINF2, HMGB3, COL6A3, TOP2A, CR2, FMO2, ENTPD3, S1PR1, PCDH12, HMGCS1, BCL7B, RCBTB2, HPGD, SLC11A1, CCN1, ABCA3, ADGRG3, WIF1, CBS, LIMS2, PIM2, YIPF5, KCNS1, SERPINB5, CASZ1, ACADL, DUSP6, STARD8, CRLF1, KANK3, PGGHG, DDX3Y, IL32, G0S2, IGFBP2, CORIN, IL18R1, LGALSL, IL18RAP, PRDX4, CD93, RGS5, ADARB1, PDGFRL, CSF3, PPIC, KLF10, PTGDR, STX11, ATF3, ADAMTSL2, ABCC8, CCNG2, LMO7, TMEM45A, PHC2, SERPINB6, NPR3, CDH5, FOLR3, IL15RA, MOXD1, MACF1, SCN1A, NRGN, ACVRL1, CLIC3, FOXF1, ZFP36, DCLK1, CCL19, SGK1, LDLR, SOX13, PERP, SOSTDC1, SERPIND1, IGFBP4, GRIA1, FCN3, KLF9, MAP3K6, CYP3A5, PXDC1, PRX, TBL3, CLEC4M, CLIC5, TSPAN1, WWC3, FBN1, KLF6, ZNF385D, RRM2, CPE, NQO1, TNFRSF17, GFPT2, TFPI, RUNDC3B, INF2, MOCS1, NR4A1, CST7, CXCL3, EGFL6, HSD11B1, GPM6B, SIK1, PAMR1, ADGRE2, TPD52L1, FAM107A, EPHX2, CTSK, CEP55, CDC42EP2, NES, CFH, RAMP3, TICAM1, TBL1XR1, SLCO4A1, SHROOM2, CP, RALA, PTPRB, MAN1A1, TM9SF2, TNS1, VIP, TRIP10, KLF2, PLA2G3, TGFBI, PRSS8, STARD13, THY1, MAP4K2, BMP4, RELA, RAB11FIP1, SLC6A4, FPR1, SLC25A44, CDH3, GSDME, SCGB1A1, IL6, EFCC1, PTPN13, ADM, VIPR1, MYRF
